Paper: PMC7041720 (part 3 of 4)
Gene lists read by software from the paper's tables and supplementary files (Rummagene). Names were converted to human gene symbols, whatever the organism studied; row order is not kept.

Column: JEM_20191130_TableS7.xlsx-paneth-like_in_rectum-Unnamed_0
Caption: (LYZ, CA4, CA7, and SPIB) and found the PLC cluster (Fig. 4 A and **Table S7**)  Click here for additional data file
Genes (94): AK1, AOC1, APP, B3GNT7, BEST4, C19orf33, C8orf33, CA1, CCND1, CD177, CDA, CHMP2B, CKB, CLDN8, CPNE8, CTSC, CTSE, EFNA1, ENTPD8, FKBP1A, FTH1, FXYD3, GDF15, GLDN, GNPTAB, GPA33, GSN, H1-2, HES1, HLA-B, HOXB13, HSD17B2, IER5, IL2RG, LAMA1, LDHB, LEFTY1, LGALS9C, LSR, MAB21L4, MKNK2, MT-ATP6, MT-ND1, MT-ND2, MT-ND3, MT-ND4L, MUC12, MUC13, MYH9, MYOM1, NBEAL1, NBPF14, NPC2, NR4A1, NUPR1, OTOP2, P2RX4, PAG1, PARM1, PLBD1, PRAC1, PYY, QPRT, RARRES2, RDX, RHOC, RNF186, RPL17, RPL23, RPL37A, RPS20, RPS29, S100A10, S100P, SDCBP2, SLC28A2, SLC44A4, SLPI, SOD3, SORL1, SPATS2L, SPIB, SPINK5, ST3GAL4, ST6GALNAC6, STMN1, TP53INP2, TXNIP, VIPR1, VSIG2, WFDC2, WNK2, ZFP36L1, ZFP36L2

Column: JEM_20191130_TableS8.xlsx-goblet_specific-Unnamed_0
Caption: and the genes related to salmonella infection in the colon (Fig. 5 D and **Table S8**)  Click here for additional data file
Genes (41): ATOH1, BCAS1, BEST2, CLCA1, ERGIC1, FCGBP, FOSB, FOXA3, FRZB, GSN, HEPACAM2, HPCAL1, ITLN1, KLF4, KLK11, KRT18, LRRC26, MB, MLPH, MUC12, RAB27A, RAP1GAP, RASD1, REG4, REP15, RNASE11, SCNN1A, SELENOK, SELENOM, SERF2, SH3BGRL3, SMIM14, SPDEF, SPINK1, SPINK4, TFF3, TPM1, TPSG1, TSPAN13, XBP1, ZG16

Column: JEM_20191130_TableS8.xlsx-goblet_in_ileum-Unnamed_0
Caption: and the genes related to salmonella infection in the colon (Fig. 5 D and **Table S8**)  Click here for additional data file
Genes (267): AADAC, ABCB1, ABO, ACADS, ACE, ACOT7, ADIRF, ADM, AGPAT2, AGR3, AKAP9, AKR1A1, AKR1B10, AKR1C3, AKR7A3, ALDH1A1, ALDH2, ALDOB, AMN, ANPEP, ANXA4, AOC1, APOA1, APOA4, APOB, APOC3, AQP3, AREG, ARGLU1, ARL4A, ARPC1B, ATOX1, ATP1A1, B2M, BCAS1, BIRC3, BLVRB, BTG1, BTNL3, BTNL8, C11orf86, CASP1, CBR1, CCL20, CCL25, CD68, CD74, CD82, CDCA7, CDHR2, CDHR5, CDKN1A, CES2, CFDP1, CHP2, CISD1, CLCA1, CLDN15, CLDN3, CLDN4, CLDN7, CMBL, CMIP, CNDP2, COG5, COMTD1, CPS1, CREB3L3, CRIP1, CRYL1, CYB5A, CYBRD1, CYP27A1, CYP3A4, CYP3A5, DDC, DEFA5, DEFA6, DEGS2, DEK, DGAT1, DHRS11, DHRS7, DMBT1, DNASE1, DNPH1, DPEP1, EDF1, ENO1, ENPEP, EPHX2, ESPN, ETFB, EZR, F3, FABP1, FABP2, FABP6, FAM177B, FAM3B, FAXDC2, FBP1, FCGRT, FKBP5, FKBP8, FTH1, FTL, FUOM, GCHFR, GDA, GLRX, GOLGA4, GPR160, GPX4, GSTA1, GSTM4, GSTO1, GTF2I, GUCA2A, GUCA2B, H4C3, HAAO, HADHA, HDHD3, HEBP1, HLA-A, HLA-DQB1, HLA-DRA, HLA-DRB1, HLA-DRB5, HMGA1, HMGB2, HPGD, HSD17B11, HSD17B2, ID3, IDH2, IFRD1, IL32, ITM2B, KCNJ13, KHK, KRT19, KRT20, KRT8, LDHA, LGALS2, LYZ, MALL, MAOA, MDK, MEP1A, MGLL, MGST3, MISP, MLXIPL, MME, MPST, MS4A8, MTTP, MUC17, MYO1A, N4BP2L2, NAALADL1, NAPRT, NDRG1, NHERF1, NR1H4, OAT, OLFM4, OSR2, PBLD, PCK1, PCK2, PDK4, PDLIM1, PEBP1, PEPD, PHGR1, PLA2G2A, PLAAT4, PLIN2, PMM1, PMP22, PNISR, POLD4, POLE4, PPP1R15A, PPP1R16A, PRAP1, PRELID1, PRR13, PRSS3, PSMB9, PSME2, PTGR1, RAMP1, RBBP8NL, RBM39, RBP2, REEP6, REG1A, REG1B, REG3A, REG4, RGS2, RHOC, RPS4Y1, RSRP1, S100A14, SAT2, SBDS, SCIN, SDCBP2, SELENOM, SELENOP, SEMA3B, SERPINA1, SERPINB6, SGK1, SI, SLC13A2, SLC39A5, SLC51B, SLC5A1, SLC67A1, SLC7A9, SMIM24, SMIM31, SOD1, SPINK4, SRSF5, SULT1A1, SULT1A2, SYCE1L, SYF2, TCIM, TCN2, TECR, TENT5A, TFF1, THOP1, TKFC, TM4SF20, TM4SF4, TM4SF5, TMC5, TMEM106C, TMEM120A, TMEM176A, TMEM176B, TMEM220, TMEM256, TMEM37, TOR1AIP2, TPI1, TUBB2A, UBC, UGT2B7, USH1C, VAMP8, VIL1, VMP1, VPS28, XBP1, XPNPEP2, ZFP36

Column: JEM_20191130_TableS8.xlsx-goblet_in_large_intestine-Unnamed_0
Caption: and the genes related to salmonella infection in the colon (Fig. 5 D and **Table S8**)  Click here for additional data file
Genes (163): AGR2, APP, ATP5MK, ATP6V1G1, ATP8B1, B3GNT7, BEST2, C12orf57, CA1, CA12, CA2, CAPN2, CD24, CD59, CD9, CEACAM5, CEACAM6, CHCHD10, CKAP4, CKB, CMTM6, COMMD6, COX5A, COXFA4, COXFA4L3, CTSS, CYCS, DMAC1, DNAJC12, ERI3, ESRP1, FABP5, FAM3D, FFAR4, FKBP1A, FOSB, FOXA2, FXYD3, GDF15, GFPT1, GLUL, GNE, GOLM1, GPR15LG, GSN, HIGD1A, HMGCS2, HOXB13, HSP90B1, HSPA2, HSPB1, IER3, IGFBP2, IL1R2, ITLN1, ITM2A, ITM2C, KCTD12, KLF4, KLK1, KLK15, LDHB, LEFTY1, LITAF, LRATD1, LYPD8, MT-ATP6, MT-CO2, MT-ND1, MT-ND3, MT-ND4, MT-ND4L, MT1M, MUC1, MUC12, MUC4, MUC5B, NANS, NBEAL1, NDUFS5, NUPR1, NXPE4, PADI2, PARM1, PDIA4, PIGR, PPDPF, PRAC1, PRDX5, PRDX6, PRKACB, PTP4A1, RAB2A, RARRES2, RGS10, RNASE1, RPL10A, RPL15, RPL17, RPL21, RPL22, RPL23, RPL23A, RPL24, RPL26, RPL27, RPL27A, RPL30, RPL31, RPL32, RPL36, RPL36A, RPL37, RPL37A, RPL38, RPL39, RPL4, RPL5, RPL6, RPL9, RPLP1, RPLP2, RPS11, RPS12, RPS13, RPS15A, RPS16, RPS17, RPS18, RPS20, RPS23, RPS24, RPS25, RPS28, RPS29, RPS4X, RPS6, RPS7, S100A10, S100P, SATB2, SERINC5, SH3BGRL3, SLC4A4, SLC60A1, SLPI, SMIM14, SNORC, SOD3, SOX9, SQOR, SSR4, ST6GALNAC6, TAGLN2, TMEM123, TMSB4X, TPM1, UBA52, UGP2, UQCRB, UQCRH, VSIG2, WFDC2

Column: JEM_20191130_TableS8.xlsx-goblet_in_colon-Unnamed_0
Caption: and the genes related to salmonella infection in the colon (Fig. 5 D and **Table S8**)  Click here for additional data file
Genes (56): AGR2, ATP5MC1, B4GALNT2, BEST2, CA2, CCL20, CD24, CHCHD10, COXFA4L3, CXCL3, CYBA, EIF5A, FABP5, FKBP2, GFUS, GMDS, GPR15LG, GPX2, HERPUD1, HSD11B2, HSPA1A, HSPA5, HSPE1, IER3, IFI27, IGFBP2, ISG15, L1TD1, LCN2, MANF, MT1F, MT1G, MT1H, MT1M, MT1X, MT2A, NICOL1, PDIA4, PHB1, POLR2L, PPDPF, PYCR1, RPL18A, RPLP1, RPS4Y1, SDF2L1, SEC61G, SELENOK, SERF2, SH3BGRL3, TCIM, TMSB10, TMSB4X, TSPAN8, UGDH, URAD

Column: JEM_20191130_TableS8.xlsx-goblet_in_rectum-Unnamed_0
Caption: and the genes related to salmonella infection in the colon (Fig. 5 D and **Table S8**)  Click here for additional data file
Genes (87): AK1, APP, ASPH, B3GNT7, BTF3, C19orf33, CA1, CD177, CKB, CTSS, EIF3E, FAM3D, FFAR4, FMOD, FOXA2, FRZB, FXYD3, GALNT12, GDF15, GSN, HEPACAM2, HLA-B, HLA-G, HOXB13, ID2, IL1R2, IRF2BP2, ITLN1, ITM2A, ITM2C, KCTD12, KLF5, KLK1, KLK15, LEFTY1, LYPD8, MARCKS, MT-ND3, MT-ND4L, MUC12, MUC5B, NACA, NBEAL1, NEDD4L, NUPR1, NXPE4, PABPC1, PARM1, PIGR, PRAC1, PSAP, PTMS, PYY, QSOX1, RARRES2, RGS10, RPL17, RPL22, RPL23, RPL30, RPL36A, RPL37, RPL37A, RPL5, RPL6, RPS17, RPS20, RPS3A, RPS4X, RPS7, S100A10, S100P, SLC4A4, SLPI, ST3GAL4, ST6GALNAC1, ST6GALNAC6, TFF1, TIMP1, TOB1, TPM1, TUSC3, TXNIP, UQCRB, VSIG2, WFDC2, ZFP36L2

Column: JEM_20191130_TableS10.xlsx-Sheet1-Gene_Name
Caption: in triplicate on a LightCycler 480 (Roche). Primers of selected genes are listed in **Table S10**  Click here for additional data file
Genes (29): ALDH1A1, B3GNT7, CYP3A5, FABP6, GAPDH, GMDS, HOXB13, IGFBP2, NXPE4, OAT, RARRES2, RBP2, SLC13A2, SLC1A5, SLC23A1, SLC25A33, SLC26A6, SLC28A2, SLC2A1, SLC2A2, SLC2A5, SLC38A1, SLC38A2, SLC3A1, SLC44A1, SLC51A, SLC51B, SLC7A7, SLC7A9

Column: JEM_20191130_TableS2.xlsx-ileum-Unnamed_0
Caption: in the ileum, colon, and rectum segments when analyzed separately (Fig. 1, C–H; and **Table S2**)  Click here for additional data file
Genes (757): AADAC, ABCB1, ABCG2, ACAA1, ACE, ACE2, ACSL5, ACTL6A, ACY3, ADD3, ADGRG4, ADIRF, AGPAT2, AKAP19, AKR1A1, AKR7A3, ALDH1B1, ALDOA, ALDOB, ALPI, AMN, ANAPC11, ANP32E, ANPEP, AOC1, APOA1, APOA4, APOB, APOC3, APP, AQP1, AQP3, AREG, ARHGAP11A, ARHGAP11B, ARID5B, ARL4A, ARL6IP1, ARPC3, ARPC5, ASCL2, ASF1B, ASPH, ASPM, ASS1, ATF3, ATOH1, ATOX1, ATP1A1, ATP5F1D, ATP5MC1, ATP5PB, ATP6V0B, AURKB, B2M, BAALC, BBLN, BCAS1, BCL2L12, BCL7C, BEST4, BEX1, BEX2, BEX4, BID, BIN1, BIRC3, BIRC5, BLOC1S1, BLVRB, BNIP3, BOLA3, BTG2, BUB3, BZW2, C11orf86, C12orf75, C19orf33, C1QTNF12, C21orf58, CA4, CA7, CACNA1A, CACYBP, CADPS, CALM1, CAMK2N1, CARD16, CASP1, CBR1, CBX5, CCDC14, CCNA2, CCNB1, CCNB2, CCT4, CCT5, CCT6A, CCT7, CD59, CD63, CD74, CD93, CD99, CDC20, CDCA8, CDHR2, CDHR5, CDK1, CDK4, CDKN1A, CDKN3, CDT1, CEACAM5, CENPF, CENPH, CENPK, CENPM, CENPN, CENPU, CENPW, CEP57, CES1, CES2, CFDP1, CFTR, CHCHD10, CHGA, CHGB, CHMP2A, CIDEB, CIDEC, CIRBP, CKAP2, CKLF, CKS1B, CKS2, CLCA1, CLDN3, CLU, CMBL, CMIP, CMSS1, CNDP2, CNN3, COA3, COXFA4, CPE, CPO, CRACR2A, CREB3L1, CREB3L3, CRIP1, CRYBA2, CST3, CTNNAL1, CTSD, CTSS, CUBN, CYB5A, CYBRD1, CYP2D6, CYP3A4, CYP3A5, CYP4F2, DAZAP1, DCTPP1, DDAH2, DDX21, DDX39A, DEPP1, DGAT1, DHDH, DHFR, DHRS7, DKC1, DMAC1, DNAJA1, DNAJC12, DNAJC9, DNASE1, DNASE2, DNMT1, DNPH1, DPEP1, DPYSL2, DTYMK, DYNLL1, EDF1, EEF1E1, EEF2, EGR1, EID1, EIF1AX, EIF2S2, EIF3D, EIF3F, EIF3H, EIF3M, EIF4EBP1, ELAVL1, EML4, ENPEP, ENPP2, ERH, ERICH4, ERLN, ESD, ESPN, ETS2, EXD3, EZH2, EZR, FABP1, FABP2, FABP5, FABP6, FAM107B, FARSB, FAU, FBP1, FBXL2, FBXW5, FCGBP, FCGRT, FEN1, FERMT1, FEV, FKBP1A, FOS, FOSB, FOXA3, FOXM1, FOXP1, FTH1, FTL, FUOM, G3BP1, GABARAP, GCH1, GCHFR, GDA, GDF15, GFER, GGCT, GGH, GINS2, GLIPR2, GLRX, GLRX5, GLUL, GMNN, GNL3, GPD1, GPR160, GPSM2, GPX4, GRN, GSN, GSS, GSTA1, GTSE1, GUCA2A, GUCY2C, GUK1, H1-10, H2AX, H2AZ2, H3-3B, H4C3, HACD3, HAUS1, HDAC2, HEBP1, HELLS, HEPACAM2, HES1, HES4, HHLA2, HIPK2, HLA-A, HLA-C, HLA-DMB, HLA-DQB1, HLA-DRA, HLA-DRB1, HLA-DRB5, HMGB3, HMGN5, HMMR, HNRNPAB, HNRNPDL, HNRNPF, HNRNPR, HNRNPU, HOPX, HP1BP3, HPCAL1, HPRT1, HRCT1, HSD17B11, HSPB1, HSPE1, ICAM4, ID1, ID2, IER2, IFI27, IFITM2, IGFBP2, IL32, ILF2, ILF3, IMPA2, INSM1, IRF2BP2, ISG15, ITGA6, ITGB3BP, ITLN1, ITM2C, ITPRID2, JUNB, KCTD12, KDELR2, KHDRBS1, KHK, KIF20B, KIF22, KIFC1, KLF4, KLF5, KLK11, KLK12, KLRD1, KPNA2, KPNB1, KRT19, KRT20, KRT8, KTN1, LAMTOR4, LBR, LDHA, LEAP2, LGALS2, LGALS3, LGALS3BP, LGR5, LMNA, LMNB1, LRP1, LRRC26, LSM3, LSM4, LSM6, LSM8, LUC7L3, LXN, LYPD8, LYZ, MACROD1, MACROH2A1, MAD2L1, MAF, MAGOH, MALL, MAZ, MB, MCM3, MCM4, MCM5, MCM7, MDK, MEP1A, MEP1B, MFSD2A, MGAM, MGLL, MICOS10, MIF, MIS18A, MIS18BP1, MISP, MKI67, MLPH, MME, MPHOSPH6, MPST, MRPL11, MRPL12, MRPL3, MRPL37, MRPL4, MRPL51, MRPS35, MS4A10, MS4A8, MT-CO1, MT-ND5, MT1E, MT1G, MT1H, MT1M, MT1X, MT2A, MTDH, MTTP, MUC17, MVP, MYADM, MYBL2, MYC, MYL12B, MYL6, MYL6B, MYO1A, MZT2A, NAA38, NAALADL1, NACA, NACA2, NAE1, NANS, NAPRT, NASP, NBPF14, NBPF19, NDUFAB1, NDUFB11, NDUFV1, NEURL1, NEUROD1, NFIC, NHERF1, NICOL1, NKX2-2, NME4, NOB1, NONO, NOP53, NOP56, NOP58, NOTCH2, NOVA1, NPDC1, NPW, NSD2, NUCB1, NUDCD2, NUDT1, NUDT16, NUDT21, NUF2, NUSAP1, OAT, OAZ1, OLA1, ORC6, OTOP2, OTULINL, PA2G4, PAFAH1B3, PAICS, PARK7, PARP1, PAX6, PBK, PCK1, PCK2, PCLAF, PCNA, PCSK1, PCSK1N, PDHA1, PDIA4, PDIA6, PDK4, PDLIM4, PDZK1, PDZK1IP1, PEBP1, PEMT, PEPD, PFDN5, PFN1, PHB1, PHGR1, PIK3R1, PKM, PKP2, PLA2G12A, PLA2G2A, PLAAT4, PLAC8, PMP22, POLD2, POLE3, POLR2G, PPDPF, PPIF, PPIH, PPM1G, PPP1R14D, PRAP1, PRC1, PRDX3, PRDX4, PRDX5, PRKDC, PRMT1, PROM1, PROX1, PRPS2, PRR13, PRSS3, PSIP1, PSMB5, PSMD14, PSME2, PSMG1, PTGES3, PTGR1, PTMS, PTTG1, PYCARD, QDPR, QSOX1, QTRT1, RAB27A, RAB3C, RAD21, RAD51AP1, RAP1GAP, RAP1GAP2, RBBP4, RBBP7, RBMX2, RBP2, RCN1, RCN2, REEP6, REG1B, REG4, REP15, RFC3, RFX6, RGS2, RHAG, RHEB, RHOC, RHOV, RNASE11, RNASE12, RNASE13, RNASEH2A, RNASEH2B, RNASET2, RNF186, RNF43, RNPS1, RPA3, RPIA, RPL36A, RPN2, RPS4Y1, RPSA2, RRBP1, RRM1, RRM2, RSL1D1, RSL24D1, RTN4, S100A10, S100A11, S100A14, S100A6, SAC3D1, SAE1, SAT1, SAT2, SCG2, SCG3, SCG5, SCGN, SCIN, SCNN1A, SCT, SDCBP2, SDHAF3, SEC11C, SELENBP1, SELENOH, SELENOK, SELENOM, SELENOP, SELENOW, SEMA3B, SERF2, SERPINA1, SETD2, SFPQ, SGK1, SGO1, SH3BGRL3, SHMT2, SI, SIVA1, SKA2, SKP2, SLBP, SLC10A2, SLC15A1, SLC26A3, SLC29A4, SLC38A11, SLC39A5, SLC44A1, SLC51A, SLC51B, SLC5A1, SLC5A12, SLC67A1, SLC6A19, SLC6A8, SLC7A7, SLC7A9, SMAGP, SMARCC1, SMC1A, SMC2, SMC4, SMIM14, SMIM24, SMOC2, SMPDL3A, SNAP25, SNRNP25, SNRPA, SNRPG, SOX9, SPC25, SPDEF, SPIB, SPINK13, SPINK14, SPINK4, SPINT1, SRI, SRPK1, SRSF10, SRSF2, SRSF3, SRSF9, SSB, SSR4, SSRP1, ST13, ST6GALNAC1, SULT1A1, SULT1A2, SULT1E1, SUPT16H, SYNCRIP, SYNE2, SYNGR2, SYPL1, SYT13, SYTL2, TACC3, TAF9, TCEA3, TCN2, TDP2, TFAM, TFDP1, TFF3, TFRC, TGIF1, THRAP3, TIMP1, TK1, TKT, TKTL1, TLE5, TM4SF20, TM4SF4, TM4SF5, TM6SF2, TM9SF3, TMBIM6, TMEM120A, TMEM176A, TMEM176B, TMEM220, TMEM256, TMEM37, TMEM63A, TMEM92, TMEM97, TMIGD1, TMPO, TMSB10, TOMM40, TOP2A, TP53, TPD52, TPGS2, TPH1, TPRKB, TPSG1, TPX2, TRA2B, TRAP1, TRIM28, TRMT112, TSPAN13, TTR, TUBA1A, TUBA1B, TUBB, TUBB4B, TUFM, TXN, TYMS, UBC, UBE2C, UBE2I, UBE2S, UBE2T, UCN3, UCP2, UQCC2, USP1, VAMP2, VAMP8, VIL1, VPS29, VRK1, VWA5B2, XBP1, XPNPEP2, XPO1, XRCC5, XRCC6, YWHAE, YWHAQ, YWHAZ, ZBTB38, ZFP36L1, ZG16B, ZKSCAN1, ZNF428, ZNF703, ZNF706, ZNF814, ZWINT

Column: JEM_20191130_TableS2.xlsx-ileum-gene
Caption: in the ileum, colon, and rectum segments when analyzed separately (Fig. 1, C–H; and **Table S2**)  Click here for additional data file
Genes (943): AADAC, ABCG2, ACAA1, ACE, ACE2, ACSL5, ACTG1, ACTL6A, ACY3, ADD3, ADGRG4, ADH1C, ADIRF, AGPAT2, AGR2, AHCY, AKAP19, AKR1A1, AKR7A3, ALDH1B1, ALDOA, ALDOB, ALPI, AMN, ANAPC11, ANP32B, ANP32E, ANPEP, AOC1, APEX1, APOA1, APOA4, APOB, APOC3, APP, AQP1, AQP3, AREG, ARHGAP11A, ARHGAP11B, ARID5B, ARL4A, ARL6IP1, ARPC3, ARPC5, ASCL2, ASF1B, ASPH, ASPM, ASS1, ATF3, ATOH1, ATOX1, ATP1A1, ATP5F1D, ATP5MC1, ATP5MC2, ATP5PB, ATP6V0B, AURKB, B2M, BAALC, BANF1, BBLN, BCAS1, BCL2L12, BCL7C, BEST4, BEX1, BEX2, BEX3, BEX4, BID, BIN1, BIRC3, BIRC5, BLOC1S1, BLVRB, BNIP3, BOLA3, BTF3, BTG2, BUB3, BZW2, C11orf86, C12orf57, C12orf75, C19orf33, C1QBP, C1QTNF12, C21orf58, CA4, CA7, CACNA1A, CACYBP, CADPS, CALM1, CAMK2N1, CARD16, CASP1, CBR1, CBX3, CBX5, CCDC14, CCDC34, CCL25, CCNA2, CCNB1, CCNB2, CCND2, CCT2, CCT4, CCT5, CCT6A, CCT7, CD24, CD44, CD59, CD63, CD74, CD9, CD99, CDC20, CDCA7, CDCA8, CDHR2, CDHR5, CDK1, CDK4, CDK6, CDKN1A, CDKN3, CDT1, CEACAM5, CENPF, CENPH, CENPK, CENPM, CENPN, CENPU, CENPW, CEP57, CERS6, CES1, CES2, CFDP1, CFTR, CHCHD10, CHGA, CHGB, CHMP2A, CIDEB, CIDEC, CIRBP, CKAP2, CKLF, CKS1B, CKS2, CLCA1, CLDN3, CLU, CMBL, CMIP, CMSS1, CNDP2, CNN3, COA3, COMMD6, COTL1, COXFA4, CPE, CPO, CRACR2A, CREB3L1, CREB3L3, CRIP1, CRYBA2, CST3, CTNNAL1, CTSD, CTSS, CUBN, CYB5A, CYBA, CYBRD1, CYP2D6, CYP3A4, CYP3A5, CYP4F2, DAZAP1, DCTPP1, DDAH2, DDX21, DDX39A, DEK, DEPP1, DGAT1, DHDH, DHFR, DHRS7, DKC1, DMAC1, DMBT1, DNAJA1, DNAJC12, DNAJC9, DNASE1, DNASE2, DNMT1, DNPH1, DPEP1, DPYSL2, DTYMK, DUT, DYNLL1, EBPL, EDF1, EEF1A1, EEF1B2, EEF1E1, EEF1G, EEF2, EGR1, EID1, EIF1AX, EIF2S2, EIF3D, EIF3E, EIF3F, EIF3H, EIF3L, EIF3M, EIF4EBP1, ELAPOR1, ELAVL1, EML4, EMP2, ENPEP, ENPP2, EPHB2, ERH, ERICH4, ERLN, ESD, ESPN, ETS2, EXD3, EZH2, EZR, FABP1, FABP2, FABP5, FABP6, FAM107B, FARSB, FAU, FBL, FBP1, FBXW5, FCGBP, FCGRT, FEN1, FERMT1, FEV, FKBP1A, FOS, FOSB, FOXA3, FOXM1, FOXP1, FTH1, FTL, FUOM, G3BP1, GABARAP, GCH1, GCHFR, GDA, GDF15, GFER, GGCT, GGH, GINS2, GLIPR2, GLRX, GLRX5, GLUL, GMNN, GNL3, GPD1, GPR160, GPSM2, GPX2, GPX4, GRN, GSN, GSS, GSTA1, GSTP1, GTSE1, GUCA2A, GUCA2B, GUCY2C, GUK1, H1-10, H2AX, H2AZ1, H2AZ2, H3-3A, H3-3B, H4C3, HACD3, HAUS1, HDAC2, HEBP1, HELLS, HEPACAM2, HES1, HES4, HHLA2, HIPK2, HLA-A, HLA-C, HLA-DMB, HLA-DQB1, HLA-DRA, HLA-DRB1, HLA-DRB5, HMGA1, HMGB1, HMGB2, HMGB3, HMGCS2, HMGN1, HMGN2, HMGN3, HMGN5, HMMR, HNRNPA0, HNRNPA1, HNRNPA2B1, HNRNPA3, HNRNPAB, HNRNPC, HNRNPD, HNRNPDL, HNRNPF, HNRNPK, HNRNPM, HNRNPR, HNRNPU, HOPX, HP1BP3, HPCAL1, HPRT1, HRCT1, HSD17B11, HSP90AA1, HSP90AB1, HSPB1, HSPD1, HSPE1, ID1, ID2, IDH2, IER2, IFI27, IFITM2, IFITM3, IGFBP2, IL32, ILF2, ILF3, IMPA2, IMPDH2, INSM1, IRF2BP2, ISG15, ITGA6, ITGB3BP, ITLN1, ITM2C, ITPRID2, JUNB, KCTD12, KDELR2, KHDRBS1, KHK, KIF20B, KIF22, KIFC1, KLF4, KLF5, KLK1, KPNA2, KPNB1, KRT18, KRT19, KRT20, KRT8, KTN1, LAMTOR4, LBR, LDHA, LEAP2, LGALS2, LGALS3, LGALS3BP, LGR5, LMNA, LMNB1, LRRC26, LSM2, LSM3, LSM4, LSM5, LSM6, LSM7, LSM8, LUC7L3, LXN, LYPD8, LYZ, MACROD1, MACROH2A1, MAD2L1, MAF, MAGOH, MALL, MARCKS, MARCKSL1, MAZ, MB, MCM3, MCM4, MCM5, MCM7, MDK, MEP1A, MEP1B, MFSD2A, MGAM, MGLL, MGST1, MICOS10, MIF, MIS18A, MIS18BP1, MISP, MKI67, MLEC, MLPH, MLXIP, MME, MPHOSPH6, MPST, MRPL11, MRPL12, MRPL3, MRPL37, MRPL4, MRPL51, MRPS35, MS4A10, MS4A8, MT-CO1, MT-ND4, MT-ND5, MT1E, MT1G, MT1H, MT1M, MT1X, MT2A, MTDH, MTTP, MUC17, MVP, MYADM, MYBL2, MYC, MYL12B, MYL6, MYL6B, MYO1A, MZT2A, MZT2B, NAA38, NAALADL1, NACA, NAE1, NANS, NAP1L1, NAPRT, NASP, NBEAL1, NBPF14, NBPF19, NDRG2, NDUFAB1, NDUFB11, NDUFV1, NENF, NEURL1, NEUROD1, NFIC, NHERF1, NHP2, NICOL1, NKX2-2, NME1, NME4, NOB1, NONO, NOP53, NOP56, NOP58, NOTCH2, NOVA1, NPDC1, NPM1, NPW, NR4A1, NSD2, NUCB1, NUCKS1, NUCLEOLIN, NUDCD2, NUDT1, NUDT16, NUDT21, NUF2, NUSAP1, OAT, OAZ1, OLA1, OLFM4, ORC6, OTOP2, OTULINL, PA2G4, PABPC1, PAFAH1B3, PAICS, PARK7, PARP1, PAX6, PBK, PCK1, PCK2, PCLAF, PCNA, PCSK1, PCSK1N, PDHA1, PDIA4, PDIA6, PDK4, PDLIM4, PDZK1, PDZK1IP1, PEBP1, PEMT, PEPD, PFDN5, PFN1, PHB1, PHGR1, PIGR, PIK3R1, PKM, PKP2, PLA2G12A, PLA2G2A, PLAAT4, PLAC8, PLP2, PMP22, POLD2, POLE3, POLR2G, PPDPF, PPIA, PPIF, PPIH, PPM1G, PPP1R14D, PPP1R1B, PRAP1, PRC1, PRDX3, PRDX4, PRDX5, PRKDC, PRMT1, PROM1, PROX1, PRPS2, PRR13, PRSS3, PSIP1, PSMB5, PSMD14, PSME2, PSMG1, PTGES3, PTGR1, PTMA, PTMS, PTTG1, PYCARD, QDPR, QSOX1, QTRT1, RAB27A, RAB3C, RACK1, RAD21, RAD51AP1, RAMP1, RAN, RANBP1, RAP1GAP, RAP1GAP2, RBBP4, RBBP7, RBM3, RBMX, RBP2, RCN1, RCN2, REEP6, REG1A, REG1B, REG4, REP15, RFC3, RFX6, RGMB, RGS2, RHEB, RHOBTB3, RHOC, RHOV, RNASE1, RNASEH2A, RNASEH2B, RNASET2, RNF186, RNF43, RNPS1, RPA3, RPIA, RPL10, RPL10A, RPL11, RPL12, RPL13, RPL13A, RPL14, RPL15, RPL17, RPL18, RPL18A, RPL19, RPL21, RPL22, RPL23, RPL23A, RPL24, RPL26, RPL27, RPL27A, RPL28, RPL29, RPL3, RPL30, RPL31, RPL32, RPL34, RPL35, RPL35A, RPL36, RPL36A, RPL37, RPL37A, RPL38, RPL39, RPL4, RPL41, RPL5, RPL6, RPL7, RPL7A, RPL8, RPL9, RPLP0, RPLP1, RPLP2, RPN2, RPS10, RPS11, RPS12, RPS13, RPS14, RPS15, RPS15A, RPS16, RPS17, RPS18, RPS19, RPS2, RPS20, RPS21, RPS23, RPS24, RPS25, RPS27, RPS27A, RPS28, RPS29, RPS3, RPS3A, RPS4X, RPS4Y1, RPS5, RPS6, RPS7, RPS8, RPS9, RPSA, RRBP1, RRM1, RRM2, RSL1D1, RSL24D1, RTN4, S100A10, S100A11, S100A14, S100A6, SAC3D1, SAE1, SAT1, SAT2, SCG2, SCG3, SCG5, SCGN, SCIN, SCNN1A, SCT, SDCBP2, SDHAF3, SEC11C, SELENBP1, SELENOH, SELENOK, SELENOM, SELENOP, SELENOW, SEMA3B, SERBP1, SERF2, SERPINA1, SET, SFPQ, SGK1, SGO1, SH3BGRL3, SHMT2, SI, SIVA1, SKA2, SLBP, SLC10A2, SLC12A2, SLC15A1, SLC25A6, SLC26A3, SLC29A4, SLC38A11, SLC39A5, SLC51A, SLC51B, SLC5A1, SLC5A12, SLC67A1, SLC6A19, SLC6A8, SLC7A7, SLC7A9, SMAGP, SMARCC1, SMC1A, SMC2, SMC4, SMIM14, SMIM24, SMOC2, SMPDL3A, SNAP25, SNORC, SNRNP25, SNRPA, SNRPB, SNRPD1, SNRPD2, SNRPE, SNRPF, SNRPG, SOX4, SOX9, SPC25, SPDEF, SPIB, SPINK1, SPINK4, SPINT1, SRI, SRP9, SRPK1, SRSF10, SRSF2, SRSF3, SRSF9, SSB, SSR4, SSRP1, ST13, ST6GALNAC1, STARD10, STMN1, SULT1A1, SULT1A2, SULT1E1, SUMO2, SUPT16H, SYCE1L, SYNCRIP, SYNE2, SYNGR2, SYPL1, SYT13, SYTL2, TACC3, TAF9, TCEA3, TCEAL9, TCN2, TDP2, TFAM, TFDP1, TFF3, TFRC, TGIF1, THRAP3, TIMP1, TK1, TKT, TLE5, TM4SF20, TM4SF4, TM4SF5, TM6SF2, TM9SF3, TMBIM6, TMEM106C, TMEM120A, TMEM123, TMEM176A, TMEM176B, TMEM220, TMEM256, TMEM258, TMEM37, TMEM63A, TMEM92, TMEM97, TMIGD1, TMPO, TMSB10, TOMM40, TOP2A, TP53, TPD52, TPGS2, TPH1, TPRKB, TPSG1, TPX2, TRA2B, TRABD2A, TRAP1, TRIM28, TRMT112, TSPAN13, TTR, TUBA1A, TUBA1B, TUBB, TUBB4B, TUFM, TXN, TXNIP, TYMS, UBA52, UBC, UBE2C, UBE2I, UBE2S, UBE2T, UCN3, UCP2, UQCC2, UQCRH, USP1, VAMP2, VAMP8, VIL1, VPS29, VRK1, VWA5B2, XBP1, XPNPEP2, XPO1, XRCC5, XRCC6, YBX1, YBX3, YWHAE, YWHAQ, YWHAZ, ZBTB38, ZFP36L1, ZFP36L2, ZG16B, ZKSCAN1, ZNF428, ZNF703, ZNF706, ZNF814, ZWINT

Column: JEM_20191130_TableS2.xlsx-colon-Unnamed_0
Caption: in the ileum, colon, and rectum segments when analyzed separately (Fig. 1, C–H; and **Table S2**)  Click here for additional data file
Genes (418): ACOX1, ACTB, ACTN4, ADIRF, ADRA2A, AGPAT2, AHCYL2, AKAP19, ALDH1B1, ALDH2, AMN, ANAPC11, ANP32E, ANPEP, AOC1, APLP2, AQP1, ARFGEF3, ARL4A, ARL6IP1, ARPC2, ARPC3, ASAH1, ASCL2, ASF1B, ASS1, ATOH1, ATP1B3, ATP6V0B, B2M, BCL7C, BEST2, BEST4, BEX2, BIN1, BIRC5, BLOC1S1, BNIP3, BNIP3L, BSG, BTG2, C12orf57, C12orf75, C19orf33, C1orf21, CA1, CA2, CA4, CA7, CACNA1A, CACYBP, CALM1, CALM2, CARD16, CASP1, CBX3, CCDC34, CCNB1IP1, CCNB2, CCNI, CD24, CD44, CD63, CD74, CDC20, CDCA7, CDH17, CDHR5, CDK6, CDKN1A, CDKN2B, CDKN3, CEACAM1, CEACAM5, CEACAM6, CEACAM7, CENPF, CENPK, CENPM, CENPN, CENPW, CERS6, CES2, CFL1, CHCHD2, CHGA, CHLSN, CHMP4B, CHP1, CIB1, CKLF, CKS1B, CKS2, CLCA1, CLDN4, CLDN7, CLIC1, CLTB, CNN3, COL17A1, CPE, CREB3L1, CRIP1, CRYBA2, CST3, CSTB, CTSA, CTSD, CTSE, CYSTM1, DDA1, DDX5, DEK, DHFR, DHRS9, DMBT1, DSC2, DTYMK, DYNC2I2, DYNLT1, EGR1, EID1, EIF4A2, ELF2, ELOB, EPHB3, ERLN, ETNK1, ETS2, EZR, FABP1, FCGBP, FERMT1, FEV, FKBP1A, FLNB, FOSB, FUS, FXYD3, GABARAP, GCNT3, GGCT, GGH, GLO1, GMNN, GNA11, GNG4, GNPTAB, GOLM1, GPA33, GPRC5C, GPX4, GRN, GSN, GUCA2A, GUCY2C, H1-10, H2AZ2, H3-3B, H4C3, HEPACAM2, HES4, HHLA2, HIGD1A, HINT3, HK2, HLA-A, HLA-C, HLA-E, HMGB2, HMGB3, HNRNPA2B1, HNRNPA3, HOXB9, HPCAL1, HPGD, HRCT1, HSD11B2, HSP90AA1, HSPB1, HSPE1, ID1, ID3, IFI27, IFITM2, IFRD1, IFT25, IL18, IL32, ILF2, INSM1, ITLN1, JPT1, JUND, KCTD12, KIF20B, KIF9, KLF4, KLF6, KLK11, KMT2A, KRT19, KRT20, KRT8, KRT81, L1TD1, LGALS3, LMNB1, LRRC26, LSM3, LSM4, LYPD8, LYZ, MAD2L1, MALL, MCM7, MDK, MEIS1, MEP1A, MGLL, MISP, MKI67, MRPL51, MS4A12, MS4A8, MSL1, MSLN, MT-ATP6, MT-CO1, MT-CO2, MT-CO3, MT-CYB, MT-ND2, MT-ND3, MT-ND4, MT-ND4L, MT-ND5, MT2A, MUC12, MUC13, MVP, MYC, MYH14, MYL12B, MYL6, MYL6B, MZT2A, MZT2B, NAA38, NACA, NASP, NBDY, NBPF14, NBPF19, NEURL1, NICOL1, NOTCH2, NOVA1, NPDC1, NR4A2, NUCB2, NUCKS1, NUDT1, NUSAP1, OAZ1, OAZ2, ODC1, OSTF1, OTOP2, PA2G4, PAM, PAPSS2, PAQR8, PBK, PCF11, PCLAF, PCSK1N, PDAP1, PDE4C, PDLIM1, PEMT, PHGR1, PHLDA2, PIGR, PKIB, PLA2G12A, PLAC8, PLP2, PLS1, PLSCR1, POLD4, PPDPF, PPIC, PPIH, PRDX3, PROX1, PRPS2, PRR13, PRR15L, PRSS3, PRSS8, PTGES3, PTMS, PTPRO, PTTG1, PYY, QSOX1, RAB26, RARRES2, REG4, REP15, RETSAT, RGMB, RHOC, RHOV, RIIAD1, RNASE1, RNASEH2A, RNASEH2C, RNASET2, RNF43, RPA3, RRM2, S100A11, S100A14, S100A16, S100A6, SAT1, SAT2, SCG5, SCGN, SCIN, SCNN1B, SDCBP2, SEC11C, SELENBP1, SELENOK, SELENOM, SELENOP, SERF2, SERINC2, SERPINA1, SFN, SH3BGRL3, SH3KBP1, SIVA1, SKA2, SLC20A1, SLC26A2, SLC26A3, SLC51B, SLPI, SMC2, SMC4, SMIM14, SMIM22, SMOC2, SNRNP25, SNRPB, SNRPG, SNRPN, SOX4, SPDEF, SPG21, SPIB, SPINK4, SRI, SRP9, SS18L2, ST6GALNAC1, STAP2, STMN1, STMP1, STXBP6, SULT1A1, TAGLN2, TAX1BP3, TDP2, TFF3, TK1, TMBIM6, TMEM176A, TMEM176B, TMEM45B, TMEM54, TMEM59, TMPRSS2, TMSB4X, TOMM40, TOP2A, TPD52, TPM1, TPPP3, TPRN, TPSG1, TRIQK, TSC22D1, TSPAN1, TSPAN11, TSPAN13, TSPAN3, TST, TUBA1A, TUBA1B, TUBB, TXN, TYMS, UBE2C, UBE2T, UCP2, UGP2, UNC5C, VAMP8, VSIG2, WFDC2, YWHAQ, ZG16, ZWINT

Column: JEM_20191130_TableS2.xlsx-colon-gene
Caption: in the ileum, colon, and rectum segments when analyzed separately (Fig. 1, C–H; and **Table S2**)  Click here for additional data file
Genes (562): ACOX1, ACTB, ACTN4, ADH1C, ADIRF, ADRA2A, AGPAT2, AGR2, AHCY, AHCYL2, AKAP19, ALDH1B1, ALDH2, AMN, ANAPC11, ANP32B, ANP32E, ANPEP, AOC1, APEX1, APLP2, AQP1, ARFGEF3, ARL4A, ARL6IP1, ARPC1B, ARPC2, ARPC3, ASAH1, ASCL2, ASF1B, ASS1, ATOH1, ATP1B3, ATP5MC1, ATP6V0B, B2M, BANF1, BCL7C, BEST2, BEST4, BEX2, BEX3, BIN1, BIRC5, BLOC1S1, BNIP3, BNIP3L, BSG, BTF3, BTG2, C12orf57, C12orf75, C19orf33, C1QBP, C1orf21, CA1, CA2, CA4, CA7, CACNA1A, CACYBP, CALM1, CALM2, CARD16, CASP1, CBX3, CCDC34, CCNB1IP1, CCNB2, CCNI, CD24, CD44, CD63, CD74, CDC20, CDCA7, CDH17, CDHR5, CDK4, CDK6, CDKN1A, CDKN2B, CDKN3, CEACAM1, CEACAM5, CEACAM6, CEACAM7, CENPF, CENPK, CENPM, CENPN, CENPW, CERS6, CES2, CFL1, CHCHD2, CHGA, CHLSN, CHMP4B, CHP1, CHP2, CIB1, CKLF, CKS1B, CKS2, CLCA1, CLDN4, CLDN7, CLIC1, CLTB, CNN3, COL17A1, CPE, CREB3L1, CRIP1, CRYBA2, CST3, CSTB, CTSA, CTSD, CTSE, CYSTM1, DDA1, DDX5, DEK, DHFR, DHRS9, DMBT1, DSC2, DTYMK, DUT, DYNC2I2, DYNLT1, EEF1A1, EEF1B2, EEF1G, EEF2, EGR1, EID1, EIF3D, EIF3E, EIF3F, EIF3L, EIF4A2, ELF2, ELOB, ENO1, EPCAM, EPHB3, ERH, ERLN, ETHE1, ETNK1, ETS2, EZR, FABP1, FABP5, FCGBP, FERMT1, FEV, FKBP1A, FLNB, FOSB, FTH1, FTL, FUS, FXYD3, GABARAP, GAPDH, GCNT3, GGCT, GGH, GLO1, GMNN, GNA11, GNG4, GNPTAB, GOLM1, GPA33, GPR15LG, GPRC5C, GPX4, GRN, GSN, GSTP1, GUCA2A, GUCY2C, H1-10, H2AZ1, H2AZ2, H3-3B, H4C3, HEPACAM2, HES4, HHLA2, HIGD1A, HINT3, HK2, HLA-A, HLA-C, HLA-E, HMGA1, HMGB1, HMGB2, HMGB3, HMGN1, HMGN2, HMGN3, HNRNPA1, HNRNPA2B1, HNRNPA3, HOXB9, HPCAL1, HPGD, HRCT1, HSD11B2, HSP90AA1, HSP90AB1, HSPB1, HSPD1, HSPE1, ID1, ID3, IDH2, IFI27, IFITM2, IFRD1, IL18, IL32, ILF2, IMPDH2, INSM1, ITLN1, ITM2C, JPT1, JUND, KCTD12, KIF20B, KIF9, KLF4, KLF6, KLK1, KMT2A, KRT19, KRT20, KRT8, L1TD1, LDHB, LGALS3, LMNB1, LRRC26, LSM2, LSM3, LSM4, LSM5, LYPD8, LYZ, MAD2L1, MALL, MARCKSL1, MCM7, MDK, MEIS1, MEP1A, MGLL, MGST1, MIF, MISP, MKI67, MLEC, MRPL11, MRPL51, MS4A12, MS4A8, MSL1, MSLN, MT-ATP6, MT-CO1, MT-CO2, MT-CO3, MT-CYB, MT-ND2, MT-ND3, MT-ND4, MT-ND4L, MT-ND5, MT2A, MUC12, MUC13, MVP, MYC, MYH14, MYL12B, MYL6, MYL6B, MZT2A, MZT2B, NAA38, NACA, NAP1L1, NASP, NBDY, NBEAL1, NBPF14, NBPF19, NEURL1, NHP2, NICOL1, NOP53, NOTCH2, NOVA1, NPDC1, NPM1, NR4A2, NUCB2, NUCKS1, NUCLEOLIN, NUDT1, NUSAP1, OAZ1, OAZ2, ODC1, OLFM4, OSTF1, OTOP2, PA2G4, PABPC1, PAM, PAPSS2, PAQR8, PBK, PCF11, PCLAF, PCSK1N, PDAP1, PDE4C, PDLIM1, PEBP1, PEMT, PHGR1, PHLDA2, PIGR, PKIB, PLA2G12A, PLAC8, PLP2, PLS1, PLSCR1, POLD4, PPDPF, PPIA, PPIC, PPIH, PRDX3, PRDX5, PROX1, PRPS2, PRR13, PRR15L, PRSS3, PRSS8, PTGES3, PTMA, PTMS, PTPRO, PTTG1, PYY, QSOX1, RAB26, RACK1, RAN, RANBP1, RARRES2, REG4, REP15, RETSAT, RGMB, RHOC, RHOV, RIIAD1, RNASE1, RNASEH2A, RNASEH2C, RNASET2, RNF43, RPA3, RPL10A, RPL11, RPL12, RPL13, RPL13A, RPL14, RPL15, RPL17, RPL18, RPL19, RPL21, RPL22, RPL23, RPL23A, RPL24, RPL26, RPL27A, RPL29, RPL3, RPL30, RPL31, RPL32, RPL34, RPL35A, RPL36, RPL36A, RPL37, RPL37A, RPL38, RPL39, RPL4, RPL41, RPL5, RPL6, RPL7, RPL7A, RPL8, RPL9, RPLP0, RPS10, RPS12, RPS13, RPS14, RPS15, RPS15A, RPS17, RPS18, RPS19, RPS2, RPS20, RPS21, RPS23, RPS24, RPS25, RPS27, RPS27A, RPS28, RPS29, RPS3, RPS3A, RPS4X, RPS5, RPS6, RPS7, RPS9, RPSA, RRM2, S100A10, S100A11, S100A14, S100A16, S100A6, SAT1, SAT2, SCG5, SCGN, SCIN, SCNN1B, SDCBP2, SEC11C, SELENBP1, SELENOK, SELENOM, SELENOP, SERBP1, SERF2, SERINC2, SERPINA1, SFN, SH3BGRL3, SH3KBP1, SIVA1, SKA2, SLC12A2, SLC20A1, SLC25A6, SLC26A2, SLC26A3, SLC51B, SLPI, SMC2, SMC4, SMIM14, SMIM22, SMOC2, SNRNP25, SNRPB, SNRPD1, SNRPD2, SNRPF, SNRPG, SNRPN, SOX4, SPDEF, SPG21, SPIB, SPINK1, SPINK4, SRI, SRP9, SRSF3, SS18L2, ST6GALNAC1, STAP2, STMN1, STMP1, STXBP6, SULT1A1, TAGLN2, TAX1BP3, TDP2, TFF3, TK1, TMBIM6, TMEM176A, TMEM176B, TMEM45B, TMEM54, TMEM59, TMPRSS2, TMSB10, TMSB4X, TOMM40, TOP2A, TPD52, TPI1, TPM1, TPPP3, TPRN, TPSG1, TRIQK, TSC22D1, TSPAN1, TSPAN13, TSPAN3, TSPAN8, TST, TUBA1A, TUBA1B, TUBB, TXN, TYMS, UBE2C, UBE2T, UCP2, UGP2, UNC5C, VAMP8, VSIG2, WFDC2, XBP1, YBX1, YWHAQ, ZG16, ZWINT
